Paper: PMC9709286 (part 1 of 3)
Source: Rummagene, which extracts columns of genes from supplementary tables. Genes are given as human symbols even where the study used another organism, and not in the table's order.

Column: Table_2.xlsx-Cluster_1_MvS-Rhesus_Gene_ID
Caption: in microglia (94). A complete list of DEGs between the clusters is presented in **Supplemental Table 2**  Click here for additional data file
Genes (176): NAGA ATP6V1G1 EGR1 CHRNA1 IER2 TMEM158 KDM6B KIF20B SMIM15 ZNF638 UBE2E1 CTSB CXCL8 ST14 C2CD2L CASP5 PRIM1 CHMP4B IL7R DRC9 SGTA SLFN11 JUNB ALDH16A1 NRARP SERINC1 GRK2 ANKRD13D MOGS RPS6KA4 EGFL6 CLEC7A SENP7 MYO6 PDE4B ADRA2C UPK3A TAP2 MAFA ENPEP FXR1 CALCRL SLC38A10 IER3 TAX1BP1 TBC1D10A SMNDC1 ARHGAP26 ACSS1 P2RY12 CALHM6 ITM2C MAP2K1 SMG9 CELF4 CD84 SLC4A7 PLD5 SMPD1 SLC16A8 TLR3 SLC8A1 DHRS7 IFI6 RNF19A SELENOM FGL2 SPTLC1 LGALS3BP EVI2B NECAP1 ARHGEF1 PER1 SIGLEC5 MAN2B1 TNFSF13 TEC DOCK4 GPS1 INSIG1 CMYA5 ATP8B4 CKB LYVE1 INTU PLVAP AKR1B1 ATF3 MCL1 SIAH2 DRC8 GALNS SPATS2L TBCA FUOM TIMD4 FOXJ3 EGR2 PRP4K PGGT1B NUP214 EXOC5 KREMEN1 CYTH4 SLF2 CUTA RASGRP3 ADGRG1 HSF1 PFKL TUT4 BCAR3 CWC22 RPS6KA1 FAM53C MORC3 TMEM144 MARCKSL1 SIK1 TRPM2 NADK CD74 PIBF1 DHRS3 ZYX PKN1 SMIM3 KIF13B LTBR HACD4 SLAIN2 CD1D CD8A ADCK2 TIGAR CSRNP1 WRN CLEC12A RGS3 PISD RHOB GIPC2 FCGRT RBKS TMEM109 ABHD12 PCOLCE2 TLCD2 ALOX5 ANO10 CNIH1 GPR34 TRPM8 SYPL1 CCL4L1 CEP57L1 QSOX1 CHM ARHGAP45 KLF4 BACE2 SCIN SLC1A3 P4HB RAMP1 ULK3 SLAMF9 PNMA1 SPP1 TRIM28 RAPGEF6 TEX14 PRCP LILRA3 BCCIP GSN

Column: Table_2.xlsx-Cluster_1_MvS-Human_Gene_ID
Caption: in microglia (94). A complete list of DEGs between the clusters is presented in **Supplemental Table 2**  Click here for additional data file
Genes (159): ATP8B4 SLC8A1 CD8A ZYX SLC4A7 DHRS7 C2CD2 RASGRP3 RPS6KA4 P4HB SCIN CYTH4 SPATS2L CMYA5 IFI6 RGS3 NADK CD1D ST14 EVI2B P2RY12 GPR34 KIF13B IL7R KIF20B RNF19A ALDH16A1 MAFA SENP7 SYPL1 KDM6B ABHD12 CUTA TLR3 HSF1 TMEM144 GIPC2 DRC8 MORC3 ARHGEF1 TAX1BP1 CEP57L1 QSOX1 KLF4 CELF4 CXCL8 RPS6KA1 MCL1 SLAMF9 ADGRG1 EGR2 SMPD1 TIMD4 EGFL6 SLF2 CD74 MAN2B1 ANO10 TMEM109 ARHGAP45 INTU SERINC1 RBKS ATF3 DOCK4 CLEC7A PLVAP TMEM158 FAM53C SPP1 LTBR WRN PRP4K SMNDC1 PGGT1B FGL2 TRPM2 BCCIP ACSS1 BCAR3 SIAH2 GSN FUOM SLC38A10 MYO6 RAMP1 DHRS3 LGALS3BP TUT4 SMIM15 PDE4B LYVE1 ATP6V1G1 GPS1 NECAP1 MOGS FXR1 SLAIN2 PFKL SELENOM CALCRL SMG9 DRC9 ARHGAP26 TBCA CASP5 CLEC12A HACD4 CWC22 DSE CSRNP1 PLD5 ZNF638 PKN1 HLA-DRB5 ANKRD13D CTSB ITM2C ADRA2C PER1 FOXJ3 ALOX5 CNIH1 NUP214 TEC ULK3 BACE2 KREMEN1 NRARP UPK3A SLC1A3 ADCK2 TLCD2 CHM ENPEP GRK2 PRIM1 MARCKSL1 EXOC5 SLC16A8 SGTA PRCP CD84 CKB MAP2K1 IER3 PCOLCE2 CHRNA1 EGR1 SPTLC1 NAGA TRPM8 TRIM28 JUNB INSIG1 TEX14 CHMP4B AKR1B1 PNMA1

Column: Table_2.xlsx-Cluster_2_MvS-Rhesus_Gene_ID
Caption: in microglia (94). A complete list of DEGs between the clusters is presented in **Supplemental Table 2**  Click here for additional data file
Genes (155): RASGEF1B ATF3 KIF13B CKB LGALS3BP KLF4 DRC9 VPS13B EVI2B TMEM144 GPS1 MSMO1 PDE4B SRBD1 MCL1 CLEC7A EGR1 SUSD4 RALGPS2 TSPYL2 ZBTB41 TMX3 DRC8 SLF2 TRPM2 IL7R C1QTNF3 SPPL2A AKAP11 ADA2 INTS6 ADRA2C HNRNPA0 HK1 ENPEP SCAMP1 CCDC171 RAMP1 FCHO2 CEP57L1 ARAP2 SIAH2 CRYBG3 SIK1 SMIM15 PHTF1 SLC4A7 SLC1A3 SERINC1 IER2 RANBP6 IFI6 EGR2 PFKL STAT2 PIBF1 TEC CYB5D2 NR4A1 SLAMF9 PPIP5K2 CD74 KIF20B GPR34 LENG9 NAGA CLEC4A RARS2 NVL CALCRL RGS3 ARHGAP26 SCIN ADGRG1 CDC50A IER3 FCGRT PLD5 PKN1 CHRNA1 G2E3 ACSL4 AFF4 CLEC12A HSF1 REEP3 UBE2S CYTH4 NOTCH4 PGGT1B MBNL2 APPL2 CELF4 SDR42E2 CWC22 CMYA5 SGTA TAX1BP1 FXR1 DHRS7 CUTA FER FUOM MARCKSL1 SLC13A3 TLR3 SNX4 TLCD2 RNF19A SPATS2L PLEKHF2 UPK3A ID1 NKAPL ANO10 KDM6B PNPLA8 MORC3 INSIG1 INTU SLC8A1 TMEM158 LIPA HES6 PLVAP PIGL NR4A2 RBKS PER1 MRC1 CDH13 SLC16A8 HPS1 HEXIM1 JUNB CD84 GLG1 CATIP MEPCE SOX4 SPP1 ATP8B4 DOCK4 HOMER1 NEDD9 MIDN PCOLCE2 PDK4 VSIG4 GALE SQLE RHOB FAM53C P2RY12 CPED1

Column: Table_2.xlsx-Cluster_2_MvS-Human_Gene_ID
Caption: in microglia (94). A complete list of DEGs between the clusters is presented in **Supplemental Table 2**  Click here for additional data file
Genes (144): CDH13 NAGA CEP57L1 CD84 ADGRG1 TAX1BP1 FCHO2 NOTCH4 TMEM158 HEXIM1 CATIP SERINC1 MSMO1 FUOM CLEC4A INTU CHRNA1 MORC3 CELF4 DRC8 MIDN CMYA5 RBKS SCAMP1 HPS1 SNX4 CPED1 PIGL RAMP1 TMEM144 ENPEP PLVAP NEDD9 ADA2 RASGEF1B INSIG1 APPL2 TMX3 NR4A1 HOMER1 PGGT1B EGR2 CLEC7A ATP8B4 SLC4A7 SPATS2L IFI6 PDE4B DHRS7 ATF3 HES6 UPK3A RARS2 SLF2 PKN1 CUTA KIF20B CLEC12A PLD5 ADRA2C GLG1 TLCD2 KDM6B IL7R SLC16A8 CD74 PFKL PHTF1 RALGPS2 ANO10 TRPM2 FXR1 AFF4 RGS3 ARHGAP26 MBNL2 KLF4 INTS6 GPS1 KIF13B PDK4 SDR42E2 NVL VSIG4 TRPM7 MEPCE IER3 P2RY12 VPS13B EGR1 HSF1 RNF19A ZBTB41 EVI2B SLC1A3 GALE NKAPL AKAP11 LIPA LGALS3BP ARAP2 CCDC171 FAM53C FER CWC22 STAT2 PCOLCE2 JUNB DOCK4 SRBD1 SMIM15 MARCKSL1 MRC1 SCIN PNPLA8 PLEKHF2 UBE2S HK1 CYB5D2 MCL1 SQLE TSPYL2 CKB G2E3 CDC50A PER1 SPP1 TLR3 CYTH4 SUSD4 SIAH2 ACSL4 SLC8A1 SLC13A3 PPIP5K2 DRC9 SOX4 SGTA NR4A2 SLAMF9 GPR34 TEC ID1 CALCRL

Column: Table_2.xlsx-Cluster_3_MvS-Rhesus_Gene_ID
Caption: in microglia (94). A complete list of DEGs between the clusters is presented in **Supplemental Table 2**  Click here for additional data file
Genes (198): PKN1 CSNK1E ADGRG1 ARFIP1 SCIN RHOB MYO6 ITM2C UBR1 PGGT1B ATP6V1G1 QSOX1 CD1D OTUD6B PDE4B COG2 RPS6KA4 LIPA IL16 IER2 CHMP4B CELF4 DRC9 PDCD7 BCL2L11 TEFM HLTF CRIM1 ADK CKB NENF CLEC7A PGRMC2 CNIH1 SLC16A8 PER1 ARHGAP5 PRKD3 PIBF1 TIMD4 CLEC12A AMOT PLVAP JUNB SPP1 DOCK4 RBKS SMIM15 TAX1BP1 PLEKHF2 NUP214 CAPZB CD8A GIPC2 APOC4 UBE2S MAN2B1 SPATS2L SIAH2 PRP4K CEP57L1 LGALS3BP CLEC4A FBXO21 CYB5A EGR1 HMGCS1 DMXL1 AOAH EGFL6 SLC1A3 CWC22 DRC8 SLFN11 LILRA3 RACK1 SLF2 SLC4A7 RASGEF1B MSMO1 PLEKHH2 SLC8A1 SPTLC1 AKR1B1 LIMD2 TRPM8 SYPL1 ADRA2C KLF4 FXR1 RNF19A IL7R LILRA2 DUSP2 MARCKSL1 NHLRC2 NUDT8 MEPCE SERTAD1 GPS1 GPR162 INTU IER3 CYTH4 FURIN HERC3 GRK2 CD69 ARAP2 GALE PRDX6 TEC PUM3 CTSF CTDSPL2 CCL5 ACSS1 CALCRL CMYA5 TMEM144 KDM6B HAMP ZMYM4 NABP2 TRIM5 SMG9 ATF3 GALNS PFKL OSBPL8 HSPB1 HPS3 SPOPL CCN2 FAM53C USP34 PPFIA1 WDR33 CTSB CHRNA1 MTHFS TRIM28 CCL24 ST14 BAG6 N4BP2L2 NUP54 ZCCHC10 ALOX5 ENPEP SQLE CUTA TMEM158 TNFRSF1B UPK3A NEDD9 EGR2 P2RY12 HACD4 FOXJ3 CALHM6 SLC38A10 TUT4 TSPYL2 KIF20B CD84 SMNDC1 XRN1 TADA3 ZNF280D ZNF638 TLR3 SMPD1 ARHGAP45 VPS13B RBFA ATP8B4 SLAMF9 INSIG1 RAMP1 ETNK1 ANKRD13D RGS16 CXCL8 PCOLCE2 BZW1 TNFRSF12A HEXIM1 MFSD8 GNAI3 DENND3 GSN PNMA1 HMGXB3 YTHDF2 RGS3 CNOT1 RIOK3

Column: Table_2.xlsx-Cluster_3_MvS-Human_Gene_ID
Caption: in microglia (94). A complete list of DEGs between the clusters is presented in **Supplemental Table 2**  Click here for additional data file
Genes (187): TNFRSF12A HACD4 OSBPL8 ARFIP1 CD1D PGRMC2 VPS13B BCL2L11 PRP4K SIAH2 TNFRSF1B ARAP2 CWC22 SPATS2L GNAI3 ATP6V1G1 AMOT DSE ETNK1 QSOX1 HAMP KIF20B SMNDC1 PER1 ITM2C RGS16 HPS3 PLEKHF2 DRC9 HLTF RACK1 COG2 PNMA1 RBKS SMIM15 CYB5A UBR1 XRN1 TEFM FURIN CCN2 ARHGAP5 SLAMF9 NUP54 CALCRL CMYA5 EGFL6 SERTAD1 PDCD7 CEP57L1 ADGRG1 CNOT1 HMGCS1 UPK3A CTDSPL2 SLC1A3 HLA-DQA1 PUM3 TRIM28 TLR3 RASGEF1B GSN TRPM8 LIPA MSMO1 PFKL ZMYM4 EGR1 NUDT8 TADA3 ATP8B4 GALE FAM53C TMEM144 PRDX6 FOXJ3 CNIH1 ATF3 SLC4A7 RPS6KA4 MARCKSL1 DOCK4 CTSB ZNF638 TMEM158 HSPB1 ADRA2C WDR33 LIMD2 PLEKHH2 CRIM1 TEC CUTA INTU GPS1 CD69 PRKD3 NABP2 IER3 RNF19A NENF LGALS3BP CKB SLC38A10 SMG9 NHLRC2 KLF4 SPOPL TAX1BP1 ADK GIPC2 AKR1B1 SLC8A1 AOAH INSIG1 P2RY12 JUNB CAPZB CLEC12A USP34 RBFA DRC8 PKN1 TIMD4 UBE2S PPFIA1 SLC16A8 CHRNA1 MTHFS HMGXB3 PGGT1B TRIM5 ARHGAP45 GRK2 SYPL1 ZCCHC10 ALOX5 NUP214 HLA-DPB1 BZW1 ACSS1 TUT4 HEXIM1 GPR162 ST14 ANKRD13D CLEC7A MAN2B1 CHMP4B FXR1 CELF4 IL7R MYO6 NEDD9 SMPD1 SQLE PCOLCE2 ENPEP DUSP2 CLEC4A CTSF MFSD8 N4BP2L2 IL16 RAMP1 CCL5 PLVAP CD84 MEPCE TSPYL2 SCIN KDM6B SPTLC1 RGS3 CYTH4 SPP1 DENND3 DMXL1 RIOK3 EGR2 SLF2 CXCL8 CD8A BAG6 H2AC15 PDE4B FBXO21

Column: Table_2.xlsx-Cluster_4_MvS-Rhesus_Gene_ID
Caption: in microglia (94). A complete list of DEGs between the clusters is presented in **Supplemental Table 2**  Click here for additional data file
Genes (252): AP1G1 GPR107 HNRNPA0 PGRMC2 P4HB SPP1 CD2AP FOXJ3 ATP13A3 GRK2 SYT11 TMEM158 PER1 ARHGDIA MICU1 SOD1 CKB EPC2 ACSL3 TEFM TUT4 MARVELD1 MT1E ATP6V1G1 ATM NFAT5 RAMP1 DHRS7 DMXL1 ETNK1 NUDT8 PIBF1 ITM2C TOPORS DCTN4 TMEM259 ZNF711 ANO10 DOCK10 SP140L SIAH2 RACK1 SLC16A8 ZCCHC2 LIPA NAGA JUNB RNF19A KLF4 PRKAG1 P2RY12 POLR2M IK CNIH1 DPYSL2 PRKDC USP48 PIK3C2A ARRB2 TEX14 DNAJB14 AP2B1 DOCK4 EVI2B DDX6 UTY QSOX1 LNPEP ADRA2C KDM6B CALCRL RASGEF1B TEC PDCD1LG2 CYTH4 ZNF638 CWC22 CAND1 ZDHHC21 CHRNA1 RAD21 TLR3 LGALS3BP RECK FBXO34 POC1B PLVAP INTU CELF4 PFKL MAN2B1 SMNDC1 MAGT1 SLAMF9 SPATS2L ARHGAP5 CTSC HOMER1 PHC3 NRP1 TAX1BP1 CEP295 FYTTD1 ATXN2 HPS3 ACBD5 CNOT6L HEXIM1 CD8A FUOM ASCC3 CTSB RBM43 DDT SLC4A7 GPCPD1 SLC1A3 MRC1 BCCIP BZW1 CKAP5 ZBTB41 HES6 TIMD4 RPS6KA4 TBCA PTPRM MCL1 SMPD1 CLEC7A COPB1 CAPN7 FCGRT TAP2 SLFN11 CHM LENG9 CLEC4A ADK KLHL5 IL7R PKN1 CLPTM1L PJVK RIF1 CNOT1 RHOB ANKRD44 TRIM22 SPTLC1 INSIG1 KIF13B SERINC1 IER2 TNFSF13 CEP57L1 SLC13A3 DRC9 KIAA0232 SCAMP1 LYVE1 IER3 PJA2 FCHO2 SLC38A10 SHTN1 GPR34 CCDC25 SYPL1 PRIM1 PNMA1 SLAIN2 CMYA5 PISD PGGT1B HACD4 PLA2G4A ADGRE5 ATF7IP EVI5 ENPEP CCL5 TMEM107 MIA3 SMAD5 USP10 FES NFKBIA TTC3 TMEM41B ACSS1 MGAT1 CEP170 CRYBG3 PRKACB GSN RBKS PTRH2 UBE4A KAT6B IL1B RPS6KA1 NR4A2 APPL2 SNX4 STK11 CD74 CASP5 N4BP2L2 ANKIB1 CDC73 ATF3 ZFYVE16 TLN2 AOAH SUSD4 GOLT1B FBXW11 FXR1 EGR2 EXOC5 GABPA PDE4B CATIP ADNP TRIM28 NUP214 FAM53C KAT6A SIPA1 PLD5 SELENOM NADK CCDC88B RABGAP1L CALU XRCC4 ARFGAP3 TOPBP1 SMIM15 ALKBH5 CLEC12A EGR1 MSMO1 PXDC1 PHTF2 INPP4B ERAL1 CXCL8 CEP135 SLC8A1 ATP8B4

Column: Table_2.xlsx-Cluster_4_MvS-Human_Gene_ID
Caption: in microglia (94). A complete list of DEGs between the clusters is presented in **Supplemental Table 2**  Click here for additional data file
Genes (235): ANKIB1 HEXIM1 CLEC12A PTRH2 PRKDC FES PIK3C2A RPS6KA4 CCDC25 KIAA0232 RBM43 QSOX1 MCL1 ATP8B4 KDM6B PJVK ZFYVE16 CLEC4A CCL5 HOMER1 CKAP5 CDC73 PRKAG1 SPP1 SYT11 ETNK1 USP48 NADK NRP1 GPCPD1 PNMA1 PLA2G4A TEX14 RECK PDCD1LG2 CD8A SLC13A3 TMEM107 PGGT1B TLN2 SLC8A1 ZNF638 SMAD5 ZDHHC21 P4HB HES6 DNAJB14 TMEM41B RIF1 DOCK10 SIAH2 NUDT8 IL7R CELF4 INSIG1 RABGAP1L CALU NAGA RAD21 P2RY12 ATF3 ITM2C FOXJ3 CAPN7 NUP214 TBCA PDE4B IL1B EXOC5 SYPL1 KAT6A CKB ARHGAP5 PRKACB RACK1 EVI5 CNOT1 NFAT5 PHTF2 UTY CTSB ALKBH5 ENPEP DDX6 SNX4 RASGEF1B TMEM158 SOD1 EGR1 FUOM DMXL1 KLF4 TEC LNPEP ERAL1 SMIM15 CTSC CWC22 MAN2B1 PGRMC2 HPS3 RBKS SERINC1 KAT6B FCHO2 ATP6V1G1 HACD4 EVI2B LYVE1 MRC1 ARRB2 PTPRM N4BP2L2 CEP170 CXCL8 ADK TMEM259 SLC4A7 ANKRD44 ATXN2 SUSD4 BZW1 FBXW11 DOCK4 MGAT1 PFKL POC1B DRC9 GPR34 ANO10 CD74 PKN1 TTC3 CCDC88B SLC1A3 CNOT6L ZNF711 CHRNA1 JUNB SELENOM HLA-DRB5 TRIM22 CALCRL ATP13A3 APPL2 GABPA SLC16A8 TOPBP1 CYTH4 CEP135 NFKBIA CHM ADRA2C FYTTD1 CEP295 SLAIN2 CLEC7A RAMP1 AOAH SPTLC1 LGALS3BP GRK2 ARFGAP3 BCCIP MICU1 INPP4B TLR3 CASP5 TRIM28 SMNDC1 RPS6KA1 IK ZCCHC2 SLAMF9 ACSL3 INTU MIA3 SCAMP1 SMPD1 PLD5 SPATS2L TUT4 PHC3 PJA2 TEFM GPR107 PRIM1 ASCC3 COPB1 EPC2 NR4A2 CMYA5 MAGT1 ADNP CATIP FXR1 XRCC4 RNF19A GSN DCTN4 DPYSL2 ATM GOLT1B AP1G1 TIMD4 CLPTM1L STK11 CNIH1 PER1 ADGRE5 KLHL5 SLC38A10 IER3 AP2B1 ACSS1 TAX1BP1 PLVAP CAND1 ACBD5 UBE4A SHTN1 MARVELD1 ATF7IP CEP57L1 KIF13B DHRS7 LIPA ZBTB41 COX7A2L SIPA1 EGR2 CD2AP FAM53C FBXO34 MSMO1

Column: Table_2.xlsx-Cluster_5_MvS-Rhesus_Gene_ID
Caption: in microglia (94). A complete list of DEGs between the clusters is presented in **Supplemental Table 2**  Click here for additional data file
Genes (438): IGF1 TGFBI TMEM176A ATRX GAS7 TIMD4 LIMS1 RAMP2 RGS5 CALD1 GLUD1 CALHM2 PGRMC2 MAGED2 HACD4 CACNB4 FLNA TBX10 SPNS3 CD5L CELF4 PDZD8 CD84 BAZ2A ZBTB44 EMB PTPRE SENP7 GPX1 SIGLEC5 C1QTNF3 INKA1 GYPC S100A6 AGO4 ITGA6 CLASP2 ITM2C HNMT ADNP COLEC12 CLEC7A HCST TIMP1 CAPZB S100P SLF2 TBCA FBL GSN PLOD1 SDC2 CX3CR1 MARCO ITGA4 SMIM30 CCDC152 HSPA1A CLEC2B SLC15A3 ITGB5 PLXNC1 LAPTM5 F13A1 SOCS6 BCL2L11 TTN LITAF CWC22 IQGAP2 LY6D CRYBG3 CRIP1 RNASE1 RIF1 RETN GPR162 RACK1 EFR3A RTTN BATF3 FAM149A SUSD3 TRPS1 EIF3H DAZAP2 LAPTM4B GPBAR1 ALCAM DAPK1 TSPAN4 CPM PFKFB3 SORL1 PADI2 RGS19 SNRPD2 NFKBIA METAP2 TTC7A OGDH CYSTM1 IGFBP7 EXOC5 RAB8B SLC25A29 SRGAP2 MCF2L ERICH1 BIN2 TRPM8 TNFSF12 PRKACB USF1 CCL13 MNMIP1 LTC4S MAML2 ANXA11 BIN1 SYPL1 SERTAD1 AHNAK RNASET2 INTS6 CD44 TSC22D1 IQGAP1 RASGEF1C DOK2 DAB2 PID1 ARHGAP18 LRRFIP1 CYTH1 RAB11FIP1 UPK3A LY96 EZR HNRNPH2 VIM POLR2I S100A10 CYBRD1 APOD NAP1L1 FOXN2 PMEPA1 BLOC1S1 ARL6IP5 TPM4 WWP1 DNAJB1 MBNL2 TMSB10 P2RY13 EIF3E CPPED1 STX3 KCNK13 PPDPF TLR2 RBKS MIER2 HOMER3 UBE2S HNRNPA0 ADORA3 PTGS1 RPS6KA3 C3 CSTA ARHGAP10 JUNB NRP1 PRDM1 DPYD RBPJ PTGDR2 PLP2 ITSN1 HIF1A CST3 DEPTOR FN1 FSCN1 SMPD2 LGALS3BP AKAP9 MARCKSL1 CDKN1A HSPB1 PFN1 EDEM3 CD37 SRFBP1 ATP5ME SPNS2 GOLIM4 JAML YTHDF2 ARRDC4 CH25H ABCC4 CACUL1 EEF1A1 IGFBP4 RNF19A NISCH HES6 NENF DIAPH1 CD93 IFNGR2 ITM2A RASGEF1B SEPTIN11 RASSF3 RENBP LYZ CLEC3B PLXND1 ZMIZ1 N4BP1 ADGRG1 ECM1 CCDC69 MDFIC LILRA3 MED1 ADIRF HTATSF1 CASP3 CLEC5A LCP1 ANXA2 CEBPB IER2 NINJ1 HMGCS1 FPR1 SEM1 NBN ARHGAP21 ID1 PLAC8 CDKN1C ADAM9 SNX6 SLC40A1 RARRES2 SELPLG OLFML3 SIPA1L2 TREML1 EVL AASDHPPT PKIB APOC1 AZU1 TIAM1 BCAP31 GPR183 P2RY12 FGFR1 AHR NPC2 MERTK IER3IP1 CSGALNACT2 PRKCSH STAT1 APOC4 NPEPPS LHFPL2 ANTXR2 TNPO3 CCR1 SIGLEC1 BZW2 TNFRSF1B SARAF NFAM1 CD81 ATP1A2 LYVE1 SMG9 GASK1B DYNC1I2 STK38 MCMBP NOTCH2 PAPSS2 MYO5A BLVRA MYO1G CEBPA JUN QPRT CREG1 BCAT1 DNASE2B OAS2 ALDH1A1 RGL1 SLC25A24 PLEKHG5 NUDT4 VDAC1 KCNG2 CD36 HIP1 LILRB3 ADRA2C ADAM28 DRC8 EREG GPR65 FAM120A BHLHE41 HTRA1 NSA2 CALHM6 MS4A4A MSR1 PEPD CTTNBP2 RHOB INSIG1 MRC2 NUDT21 POLE4 YBX1 IFNGR1 NET1 FCGR2B RSL24D1 TBC1D4 SERPINF1 EMILIN2 HBEGF ISG15 DDIT4 TXN CAMP TMEM158 CLEC12A SOX4 NCAM1 RAB5B LMNA HNRNPUL2 CTSK CD1C RASGRP2 SH3BP5 PER1 ABI3 CD69 SLC46A1 RTN1 COX16 NLRP3 TNFSF10 ST3GAL1 RAB13 TMOD3 CXCL8 PRCP SERPING1 LYST CD300A BACE2 PLEC CHMP4B CHD3 DCAF10 PTBP3 CTSH TAGLN2 VCAN PALD1 CAST TAL1 CPVL KLF10 SPATA6 CCDC141 TRAPPC5 ABCA6 CKB HAMP GRK3 ITPRID2 S100A4 NTAN1 CYB5R1 AP2B1 PSTPIP1 CXCL12 RASL10A PSTPIP2 PEBP1 GIGYF2 EVA1B BTG1 RPS6KA4 RGS3 APOBEC3A EMILIN1 OSBPL11 BHLHE40 AKR1B1 OSBPL8 CNPY3 FUOM CCNK CLDN5 UTRN LGALS3 RGS10 ABCA1 LPAR5 TMEM176B GPNMB PTGER4 PTGS2 ROMO1 ISG20 TSPAN3 ST6GALNAC3 YBX3 RASA2 LYAR METRNL ACTN4 POLR2L TXNRD1

Column: Table_2.xlsx-Cluster_5_MvS-Human_Gene_ID
Caption: in microglia (94). A complete list of DEGs between the clusters is presented in **Supplemental Table 2**  Click here for additional data file
Genes (403): CLEC12A MRC2 CNPY3 ATRX BZW2 IFNGR2 HLA-DPB1 CACNB4 DCAF10 GPBAR1 AP2B1 RASSF3 CLEC5A AZU1 FN1 NUDT21 PLXNC1 GRK3 ITPRID2 NFAM1 TMOD3 NLRP3 CAPZB ACTN4 ID1 ABI3 OGDH CLEC7A LGALS3BP ITM2A TSPAN3 FAM149A HLA-DRA GAS7 SYPL1 EIF3H SLF2 S100A6 ANXA2 CD93 CTSH ABCA6 SYNJ2BP-COX16 RBKS FPR1 HAMP CTTNBP2 TRPM8 RAMP2 SLC25A6 CD69 DPYD YBX3 N4BP1 SNX6 SLC46A1 DOK2 CD81 MCMBP DRC8 RGS3 EXOC5 NCAM1 PLAC8 NBN ARHGAP21 TRAPPC5 PTBP3 SOX4 PRKCSH TSC22D1 LILRB3 FAM120A BHLHE41 IQGAP2 CALD1 YBX1 HACD4 C3 ABCA1 NTAN1 METRNL SLC25A24 KCNG2 FLNA CKB NPEPPS NET1 POLE4 BCAT1 OAS2 CYBRD1 HMGCS1 LAIR1 PMEPA1 TBCA SLC25A29 P2RY13 STX3 VCAN ATP1A4 AKR1B1 TXNRD1 CCDC152 ZMIZ1 RENBP P2RY12 PRCP DSE BCL2L11 USF1 ANXA11 CHD3 LYZ EREG SOCS6 NINJ1 SPATA6 RASGRP2 TRPS1 MARCO HIP1 EMILIN2 CSTA PPDPF HLA-DRB5 GIGYF2 LGALS3 INKA1 CYTH1 MS4A6A PLP2 CSGALNACT2 MARCKSL1 MNMIP1 EVL SLC15A3 SPNS3 HLA-DQA1 CACUL1 VIM CLDN5 EMB ITM2C IGFBP4 DNAJB1 PLOD1 AASDHPPT RGS10 LITAF PRKACB DAB2 CLEC3B HBEGF ST3GAL1 LCP1 SERPINF1 CDKN1C FSCN1 CREG1 PTGER4 DIAPH1 PID1 DNASE2B HNRNPH2 ANTXR2 TIMD4 CASP3 RARRES2 TPM4 FOXN2 ADGRG1 APOD ZNF585A PEPD PLXND1 RBPJ GPR183 GSN AHNAK CDKN1A NRP1 SPNS2 OSBPL8 MED1 ALDH1A1 MBNL2 SENP7 EVA1B MAGED2 TBX10 CPVL PSTPIP2 EIF3E RPS6KA4 TMIGD3 MIER2 RASGEF1B HCST HNMT APOC1 ADIRF ARHGAP10 MSR1 LHFPL2 NOTCH2 CAMP QPRT CHMP4B RSL24D1 LY96 IGFBP7 SMG9 RDH5 HTRA1 PTGDR2 SIPA1L2 STAT1 CXCL12 CWC22 EFR3A CD1C CEBPB TGFBI SRGAP2 LAPTM5 LYVE1 TIAM1 CD36 ZBTB44 GOLIM4 CCNK RAB8B SIGLEC1 DYNC1I2 ABCC4 PALD1 TMEM158 MDFIC EDEM3 CCL13 CX3CR1 HOMER3 CD300A BATF3 LY6D RASGEF1C IQGAP1 CELF4 TNPO3 SERTAD1 RGS5 SELPLG SMPD2 OSBPL11 FGFR1 CD37 CH25H SERPING1 ISG15 SIGLEC6 CYB5R1 RTTN ITSN1 ERICH1 CPM ADRA2C TSPAN4 IFNGR1 FUOM MS4A4A KCNK13 BCAP31 TIMP1 BTG1 F13A1 ITGB5 CYSTM1 AKAP9 PFN1 SRFBP1 ADNP SLC40A1 S100P PTGS1 TBC1D4 PLEC ST6GALNAC3 GPX1 HES6 PDZD8 HTATSF1 PADI2 MYO1G C1RL CD44 SDC2 ALCAM LPAR5 CPPED1 CCDC141 BACE2 NPC2 NENF PGRMC2 HLA-DMA RTN1 PSTPIP1 GASK1B RNASE1 GPR65 NFKBIA CST3 HSPB1 LTC4S ISG20 TLR2 RIF1 SORL1 CCDC69 ARHGAP18 SARAF SEPTIN11 EMILIN1 RPS6KA3 MAML2 IGF1 RAB11FIP1 PTPRE PFKFB3 LMNA JAML STK38 ITGA6 SH3BP5 NAP1L1 TAGLN2 RGL1 LYST RACK1 PRDM1 WWP1 TNFSF10 MYO5A BAZ2A COLEC12 ECM1 TNFRSF1B AGO4 PTGS2 TREML1 ARL6IP5 UPK3A PER1 POLR2I DEPTOR RNF19A INSIG1 KLF10 JUNB RASA2 GPR162 CXCL8 NISCH INTS6 PKIB PLEKHG5 CALHM2 MAP1LC3B DAPK1 GPNMB RGS19 BIN2 MCF2L BLVRA JUN LAPTM4B CAST HLA-DRB1 TTC7A HIF1A ITGA4 LRRFIP1 ADAM28 METAP2 UBE2S CLEC2B BHLHE40 CD84 BIN1 S100A4 CCR1 CD5L UTRN ARRDC4 DAZAP2 TNFSF12 DDIT4 RAB5B FBL LYAR EZR MERTK

Column: Table_2.xlsx-Cluster_6_MvS-Rhesus_Gene_ID
Caption: in microglia (94). A complete list of DEGs between the clusters is presented in **Supplemental Table 2**  Click here for additional data file
Genes (138): ZNF644 CMTM6 ARB2A CLEC12A CD84 BLOC1S1 SEC31A WBP11 DNAJB6 PABPC1 CALCRL CD2AP PLVAP BCO2 NDUFC2 MTREX NAGA RNF19A ACTR2 YTHDC1 NUP98 CCDC152 ZBTB33 ZNHIT6 CLIP1 SNX6 CHM RACK1 RAMP1 NIPBL LCOR PAK1 PER3 CD52 DPH3 GPR34 CHCHD10 IFI16 CTSC LCP1 STK17B CSGALNACT2 PLCG2 PACS1 LAMP2 RNFT1 SPP1 DIAPH2 SLC25A36 KMT2A IL7R FRMD4B ATRX FUS TGOLN2 PAPOLA ELF1 N4BP2L2 PRIM1 CRYBG3 ZCCHC2 DOCK4 SRRM1 BCLAF1 EVI2A GTF2I LSM14A SCAF4 HNRNPD RIOK3 FXR1 SPAG9 EPB41L2 PRKAG2 RAB39A PHF20L1 EIF4G2 RAB1B NOC3L SNX13 CDC42SE1 RB1 SHPRH TRIM24 LYVE1 SGMS1 TET2 HLTF UVRAG EXOC5 SLC1A3 MAP3K2 DOCK2 TAX1BP1 SENP7 NUDT8 DDX6 BLTP3A OSBPL1A PBRM1 EEF1A1 GOLGA5 ZMYM4 PTPN12 UBE2E1 XRCC5 DNAJC2 MAFB BLTP1 DBI BZW1 PRRC2C ATG3 IL6ST DAZAP2 CEP162 IER3 MIA3 TCF12 PSMB5 SDCCAG8 P2RY12 FOXJ3 TLR3 PNPLA8 KAT6A CDV3 PRTFDC1 DGKZ SLC4A7 CFDP1 DDX24 SLC8A1 MAP3K1 RBM39 MTUS1 TUT4 GPATCH11

Column: Table_2.xlsx-Cluster_6_MvS-Human_Gene_ID
Caption: in microglia (94). A complete list of DEGs between the clusters is presented in **Supplemental Table 2**  Click here for additional data file
Genes (132): PRIM1 DBI CMTM6 MIA3 SPP1 CEP162 RB1 ARB2A BLTP1 FOXJ3 WBP11 BCLAF1 BLTP3A RAB39A ATRX NIPBL PLVAP MTUS1 PACS1 CSGALNACT2 SGMS1 FRMD4B SCAF4 PLCG2 DDX24 DNAJB6 KMT2A LYVE1 IFI16 PRKAG2 FXR1 IL7R RIOK3 CHM NUP98 GTF2I RAMP1 CLIP1 MAP3K2 DNAJC2 LCOR CDC42SE1 CALCRL TRIM24 BCO2 CCDC152 IER3 TLR3 SENP7 EXOC5 DAZAP2 UVRAG ZNHIT6 TGOLN2 BZW1 SHPRH DDX6 ZCCHC2 RNF19A PAPOLA DOCK4 EPB41L2 HNRNPD ELF1 DPH3 CD2AP NOC3L MAP3K1 GPR34 CHCHD10 RNFT1 NUDT8 PRTFDC1 LCP1 SLC8A1 KAT6A CDV3 SLC4A7 SRRM1 LSM14A TET2 RDH5 SLC25A36 ATG3 IL6ST YTHDC1 CD84 CD52 PTPN12 SPAG9 MAFB MTREX SNX6 N4BP2L2 OSBPL1A TCF12 PBRM1 PSMB5 ZNF644 DIAPH2 SNX13 NAGA PAK1 CLEC12A DOCK2 CFDP1 SLC1A3 HLTF PHF20L1 TAX1BP1 ZBTB33 CTSC GOLGA5 EIF4G2 ZMYM4 SEC31A P2RY12 PNPLA8 RBM39 STK17B ACTR2 GPATCH11 XRCC5 SDCCAG8 LAMP2 DGKZ PABPC1 PRRC2C FUS PER3 RACK1 TUT4

Column: Table_4.xlsx-Cluster_1-Gene_ID
Caption: phenotype of the clusters in a characteristic manner. We used curated gene lists ( **Supplemental Table 4**)  Click here for additional data file
Genes (84): S100A8 THAP9 SPP1 FNDC3B DRC9 UCP2 BCL2A1 USP36 FCGR2B TIMD4 SHTN1 RAMP1 NFKBIZ DUSP5 SOD2 NR4A3 S100A9 CXCL8 S100A4 BCL6 KHDC4 APOC4 ABRACL SIGLEC11 KLF7 ANXA2 MYF6 EGR1 PTGER4 EPM2AIP1 VIM MYO5A TLR2 HAMP TNFAIP2 CD69 MAFB GAS7 F13A1 LGALS3 TEX14 S100A10 PSMB9 PER1 CRIP1 RETN KLF4 G0S2 RGS16 GSTM3 CHPT1 RASGEF1B CDKN1C CFP TSPYL2 S100A6 LYZ HBEGF HEXIM1 CD44 METRNL CD5L LAPTM4B AHNAK CD74 APOC1 GLIPR2 HSPB1 CPVL RND3 EGR2 EGR3 PPP1R10 ARHGAP26 CLEC7A LSP1 CKS2 TIMP1 PILRA NABP1 PPDPF WDR74 RAC2 ATF3

Column: Table_4.xlsx-Cluster_1-Human_Symbol
Caption: phenotype of the clusters in a characteristic manner. We used curated gene lists ( **Supplemental Table 4**)  Click here for additional data file
Genes (97): CDKN1C LSP1 S100A9 PTGER4 H2AC15 S100A6 THAP9 PPDPF EGR1 LAPTM4B KHDC4 GSTM3 ATF3 HLA-DMA SHTN1 HLA-DRB5 METRNL RGS16 NABP1 ABRACL S100A8 HLA-DMB KLF7 HLA-DPA1 CLEC7A GLIPR2 TLR2 BCL2A1 ARHGAP26 PER1 CPVL LGALS3 PILRA SIGLEC11 RAC2 VIM ANXA2 PSMB9 HAMP HLA-A S100A10 NR4A3 DRC9 SPP1 GAS7 HLA-DRA NFKBIZ UCP2 TIMP1 F13A1 HBEGF RND3 APOC1 FNDC3B CKS2 CFP HSPB1 HLA-DPB1 TSPYL2 CD44 HLA-DQB1 PPP1R10 RAMP1 RASGEF1B EGR2 LGALS9 CD69 CHPT1 EPM2AIP1 AHNAK G0S2 TNFAIP2 MYF6 FCGR2B DUSP5 SOD2 CCL4 APOC4 TIMD4 TEX14 BCL6 RETN MAFB MYO5A HEXIM1 LYZ HLA-DQA1 HLA-DRB1 USP36 CRIP1 CXCL8 CD5L CD74 EGR3 WDR74 S100A4 KLF4

Column: Table_4.xlsx-Cluster_2-Gene_ID
Caption: phenotype of the clusters in a characteristic manner. We used curated gene lists ( **Supplemental Table 4**)  Click here for additional data file
Genes (723): SMG6 GDE1 ACTG1 LSM2 EPM2AIP1 ALDOA ALDH2 MLXIP NDUFS8 ITPR2 MYL12B HDDC2 SIGLEC11 CNTROB TMBIM4 EIF3E ELOC TMEM9B CREG1 MPG HINT1 DENND3 SFMBT2 ATG3 SIPA1L2 NDUFS6 TUBA1B ADI1 SOX4 GSTP1 PLCB2 KDM2A ATP5PO VKORC1 PGK1 IMP3 TXNDC12 AHSA1 GNG10 EGR3 PLAG1 KLHL15 THAP11 B2M S100A4 MGMT SMIM20 DIP2A MERTK ITM2B GTF3C6 ECHS1 BLVRB HEXIM1 NAXE ARPC1A DDX39A RAPH1 RPS6KA5 PLAC8 VDAC3 ZFYVE21 MGST3 PIGF ISCA2 RERE MPV17 TIMP1 SQLE TMEM203 FIBP MED12L POLR2L LILRA3 AP2M1 CARD16 PRDX4 ARHGEF9 TIMM13 MPST ATP6AP2 NAPEPLD PDHA1 MCUB SELENOF NKAPL CDK2AP1 SF3B6 TSPYL2 SRRM2 DUSP23 VPS13C POLR2A IGBP1 CLEC7A KAT2A CMTM3 HSPH1 RSL24D1 TANC1 RFX3 CD300A CPAP MYL6 SOBP AHNAK TREM2 PSMB1 VIM STAB1 NGRN MEF2C GTF2A2 SYP WDR83OS POMP HAMP MT2A ARPC1B APOE LRPAP1 DOCK10 ARPC3 COX16 COMT GAB3 DDX3Y EIF6 GSTK1 BCL2A1 NDUFA8 TMEM50B NCKAP5 ATOSA PPIH ANXA1 RRAS ANXA2 TSPO SUMO2 TMEM14B CD59 SORL1 USP46 CDK4 PHF21A CTSZ HEBP2 ETFB HIGD1A YIF1A SNX17 LST1 CCNH POLD4 ADH5 FCER1G CD74 SH3BGRL SLC25A5 PSMD7 ADORA3 LAMTOR1 TEX14 ARPC2 TOMM22 GHITM GSN NDUFB7 EEF1G MANF RAC2 INPP5D FAM89A SFXN5 NDUFS7 NEDD8 FABP5 COX6B1 VPS25 TEX264 WASHC3 EIF3L CIAO2A NR4A3 MCTS1 CD68 ETV5 HEBP1 PER3 SNX29 KAT6A SPCS2 AZIN2 PSMD8 VSIG4 HNRNPU PI4K2A ASH1L KREMEN1 LDHA ZNF554 CCDC88B GPX1 PSMA7 AP2S1 ARSD LAMTOR2 FUOM PSMB5 SLC1A3 CASP12 FXYD5 SMYD4 ATP5MC1 HMBOX1 PSMA4 SRGAP2 ARGLU1 S100A6 EIF4A3 EMILIN1 PPP1R10 CACNA1A SRP9 ALOX5AP ATP5F1C NSUN6 TALDO1 TMEM176B SAFB ZBED6 DRC9 MPC2 RAP1A AGA YIPF3 EPB41L2 C1QA CSRNP2 PLCL2 TRA2A TIMM17A COXFA4 CPLANE1 HADHB FDPS PRELID1 EIF4EBP1 TXN TNFSF13 ADCY7 CDC123 NINJ1 GABARAPL2 LITAF SMDT1 FIS1 PDCD6 GIGYF1 UQCRH DUSP12 ZNF710 VDAC2 SNRPE ESRRG PRDX3 RTRAF CHID1 JAGN1 PCF11 MS4A4A RAP1B ATP5MC2 FMN1 ERGIC3 SDF2L1 PLEKHG1 TNK2 ATP5F1A RHOH TLN2 LRRK2 HTATIP2 LENG9 VWF SLC35B1 TAGLN2 POLR2G MLXIPL NDUFB11 GABARAP DCAF16 SFT2D1 UQCC3 SIK1 DAD1 DHRS7 MAML3 MTCL2 PSME2 NKTR OAZ1 NAV2 MRC2 GCNT2 CEACAM3 TM2D2 RACK1 BTG2 LSP1 FAM53B YIPF1 SUCLG1 SUGP2 CTSA POP5 EIF3H SRSF11 MED13 VPS29 CPED1 CHMP4A SPINT2 ETFA ATN1 VPS13B CMYA5 APOC1 OCIAD1 APMAP CD14 ARF5 SMARCB1 SQOR MBTD1 ATP5MG HSPE1 CKS1B HSPB1 NDUFB5 EEF1B2 SYPL1 VPS13D CCNDBP1 IFI6 CNPY3 MCF2L NDUFB9 HSD17B10 SLC38A2 ACSM5 GLRX3 APEX1 NDUFB8 SAYSD1 RECK DHFR2 TRIM52 CD5L NRP2 EIF3I NINJ2 SCLT1 TSPYL4 UNC50 ANAPC13 SCPEP1 TXNL1 PDCD2 GUK1 PSMB6 YWHAQ BRK1 AFF1 PSMC2 NDUFAB1 CISD3 CFP ALKBH7 UQCRC1 TNFSF8 GPN1 SETBP1 EMC3 ARHGAP21 TRIM44 QKI RND3 RAB5C SOD2 TAL1 ANXA4 LHFPL1 PREX1 INTS6 CHD7 YWHAB AKR1B1 PFDN5 WDR74 CSTB TMEM70 SLC4A7 SUMO3 C1QC NDUFS2 OGT CLASP1 PRR12 ATP2C1 ARHGEF11 NDUFA5 SDHAF2 MX1 CCNL1 CCT3 PSMB2 SLC8A1 TIMM10B C1QBP SEC61G CATIP GLRX5 BTAF1 CYB5D2 NUMA1 COPZ1 CKLF ITPA EIF3M ETHE1 TMEM147 DUSP16 AMOTL1 NDUFB10 LSM10 PRDX5 EIF3K PTGES3 CGRRF1 CNIH4 FMNL3 TMEM59 OGA TNRC18 SEC11A CD48 NDUFS3 TMEM94 CCT5 ARL1 PMVK PER1 PRDX1 RUBCNL EIF3F RHOC PCNX1 SHISA5 COX4I1 CAPZA2 TMEM219 S100A11 AP1S2 ZMAT1 CLTA PPP6R2 ATG12 CHMP5 GLIPR2 RNF5 EMG1 SSR2 VASH1 HEXB LGALS3BP CST3 PPP1CA TMED3 PGLS DPM2 INPPL1 USP24 LYZ MDH2 FCHSD2 FKBP4 ATP6V0E1 GRIK5 NUCB1 FAM53C AFF4 IL10RB PUF60 RBX1 FUCA1 FNTA RNASET2 CACYBP CDK12 SRSF9 APOC4 F13A1 TOR1A PSMA6 COTL1 MDH1 TUT4 BUD23 ZNF236 CUTC ORAI1 LRRC25 AVPI1 FAM13A NRG2 RTTN NME2 SMS ECH1 MEF2A MYL12A BTF3 CCT8 PSME1 FTL LAT2 SLC25A27 EIF2S1 YBX1 TPT1 ZNF407 CTBS TXNDC9 CTTNBP2 CALR ANKRD44 SUSD3 SSBP1 HSBP1 NACA NUDCD2 RNF181 METRNL TKT SAMD8 S100A10 UFC1 THAP9 GOLGB1 CISD2 HMGN2 SRI CARD11 RICTOR TMEM258 COPRS SELENOP PSMB8 IFI30 HIKESHI S100A8 PSMA2 TOMM6 RAB9A RNASE4 SMIM3 SLC2A13 TMEM230 GPN3 PLEKHH2 TBCB ATP8B4 DIAPH2 CCND3 SLC9A9 CREBZF QDPR PMP22 MAP4K4 BRD2 NHP2 NDUFB6 GIMAP1 IDH3G HPCAL1 LYSMD2 IFI27L2 ANXA5 HNRNPF MT1E GLS RPP40 SEC11C NOM1 PSMB3 ANXA7 TXNDC15 RAB32 KCNQ3 SPP1 HMGXB3 C1GALT1C1 TNFAIP8 DDOST LENG8 FTH1 DBI RAB20 VMA21 MCM3AP GLRX RHOA SDHB TPM2 PPP1R3E ABRACL PLD1 PSMB9 JTB PPIL3 COX5A NR4A2 BCL9L SLC25A3 AUTS2 TRIO RGS16 NAV3 LGALS3 SENP5 S100A9 RBM12B LAMP1 CAPG TMEM126A PNKD SETD2 GSTO1 PSMB7 RHEB NUDT16 ATP5MC3 IFT54 TLCD2 RETN SSH1 SRGAP3 BLOC1S1 SELENOT APRT PPT1 TBX10 RTCB PRDX6 EMC7 CPVL ACTR10 FCGR2B DCTN3 PEPD POLR1D ZNF532 TMEM14C CRYBG3 PLA2R1 RTL5 NMI C1D PILRA ATRAID DIABLO FHOD1 CNPY2 NDUFB2 EEF1D ERP29 VAV3 TUBB CRIP1 ALDH9A1 C1QB SNF8 NUFIP2 SLC39A1 PCMT1 SUMF1 AKR7A2 PSMA3 COX14 COPS5 SLC25A11 PSMA5 NPC2 STOML2 JKAMP PLBD1 FOSB COX8A ARHGDIB LSM3 AKR1A1 TNFSF13B ASAH1 GSK3B NDUFA11 SNX3 SLC35E2B CD44 SDCBP SERPINB1 ARRDC3 DENND4A MAML2 GAPDH OSTF1 CD47 PAIP2 TXNL4A CLEC4A SRM LAPTM4A
